Paper: PMC11222854
Source: Rummagene, which extracts columns of genes from supplementary tables. Genes are given as human symbols even where the study used another organism, and not in the table's order.

Column: ab-23-0508.nxml-Table_1-Gene
Genes (8): CXCL10, GAPDH, ISG15, MX1, OAS1, PGR, PIBF1, STAT1
